Gene lists read by software from the paper's tables and supplementary files (Rummagene). Names were converted to human gene symbols, whatever the organism studied; row order is not kept.

Genes (10): F2, F5, F12, F10, F11, ATP5PF, F8, F3, F9, F7
Column: DDF-16-122.nxml--Unnamed_0
Caption: **5**  Simulated pharmacokinetic parameters of HC transfersomal formulations F1-F15 and the reference products generated by DDSolverF1F2F3F4F5F6F7F8F9F10F11F12F13F14F15Ref

Paper: PMC10186384
